Gene lists read by software from the paper's tables and supplementary files (Rummagene). Names were converted to human gene symbols, whatever the organism studied; row order is not kept.

Genes (1537): IFT122 MARF1 EMCN SUDS3 NR1D2 RING1 SPRED2 KIAA0319 IPO5 PDZRN3 IKZF2 SPRY2 KLHL11 LEPROT ELF1 CCL13 TMEM135 NLK ZNF148 IRF2 TIMM17A SRPX HOOK3 WDFY3 MRPS11 STC1 CNOT6L PAK5 PRAMEF1 CCNA2 SGIP1 ZNF436 PLPPR1 CTNNA2 SP4 PPP4R3A FAM135A CECR2 KMT2A TNFRSF9 MYH10 PDPK1 LYN UBE2G2 CTR9 HS3ST1 GPR155 BAZ1B MMD TMX3 CAP1 IMPACT ZC3H12B FOXN3 SLC46A3 AKR7A2 SRGAP2B ZNF708 MRPL52 BNIP3L MTBP XPR1 HERC4 PDS5A ZNF236 AMOTL1 SFSWAP SEH1L EPM2AIP1 HOXB6 USP15 CMTR2 FMOD PCDHB7 ARMC8 PDIA6 TAGLN SDHA HDAC1 SBNO1 ZNF91 CPEB2 CPSF6 ZDHHC21 PHF21A YES1 GAN STOM SMNDC1 PTPRJ CLMN MOB3B CTDSPL2 RAB33B HSPB8 RUNDC3A RCBTB1 TMEM116 ALDH1A1 CBFB ZNF626 MYF5 MCL1 NMNAT2 FZD2 CDC20B OTULINL TRIM33 SCD TSHZ2 GIT2 LRRC39 PCDH11Y XPNPEP3 AFAP1 HOXB7 DIAPH1 TENT4A SERPINB4 PHF24 DICER1 GPATCH2 CRYZ ARFGEF1 CTDSPL SBSPON CTNND1 CNTN3 SCAMP5 CNPY4 RAP2C TMEM132B CALN1 LUM STX7 SLC44A1 PDZRN4 MAP7 FBXO36 ADGRG2 CACNB4 CNTNAP4 RBM46 ANKRD27 PBX1 OSGIN2 VPS39 INTS5 RBFOX3 SCN8A PCSK5 HP1BP3 SF3B4 TAF8 YOD1 KIAA1328 AK4 FBXO21 FKBP4 EPHA7 KIF1B LSM5 SPAG9 CCDC92 ZFHX3 SYNPO2 RASSF3 SMIM12 DACH1 EN2 PNPO TSLP CEP41 PRDM16 FCGR2B GNG12 OSBPL2 ONECUT2 SLC22A23 MACROD2 CHSY1 NR2E1 ARPP21 SWAP70 SLC14A1 IRS1 PARPBP HELZ ZBTB49 TRIM5 CIMAP1A ELAVL1 SERINC5 ZSCAN22 MTMR6 PLEKHH2 CALB1 SLC30A7 PCYT1A PITPNB UBA6 CLMP ABL2 NIPAL1 ABL1 KAT6A GFPT1 HNF4A SLC4A8 PPP1R1C SLC25A37 TOB1 B4GALT1 EIF5AL1 TTC39B PARP9 UNC5D GPATCH2L ARHGEF7 NCKAP5 BTBD1 AMER2 PCDHAC1 GK NAA50 PCDHA13 CCSER2 ABLIM3 PPP2R1B UBTF CMTM6 LILRA5 MAN2A1 TBC1D12 ZC3H4 KLHL28 KCNB1 TJP1 ZBTB41 SLFN5 ARHGAP5 RORA TCTN3 ZNF680 SIN3B ELL2 CMPK2 NKD1 BCORL1 FOXJ3 ROCK2 HIPK1 ENC1 WDR48 ZNF706 AGL ZBTB14 ITPRID2 RPGRIP1L MAP4 PCDHAC2 OSBPL6 ST8SIA1 GOT2 GALNT4 ARHGAP28 CPEB3 DACH2 ITGA6 TULP4 SCN1A SRGAP1 SLC7A7 MAP4K4 TNIK RHPN2 GALNT13 SPAST MCUR1 DLG1 NFXL1 NUMA1 POU3F4 FDX1 CTSC PGGT1B SOX18 RBM43 RBMS1 PANK2 TRPA1 E2F8 CLDN4 LIN54 BMX NIPSNAP2 RSBN1 HS3ST5 USP25 MARK1 DENND4A PAPOLG SDS BRD2 RELL1 ZBTB34 ADCY1 ELK4 ADGRB1 RDX PTK2B ABRAXAS2 NINL FAR1 INO80D SUZ12 ADAMTS3 HIP1 BMAL2 PRKAA1 TMEFF1 LBR FAM76A GLUL BRD3 UBAC2 DTD1 EPDR1 KDSR MGAT4A NELL2 B3GALNT2 PIK3R3 TARDBP MYEF2 LMNA STEAP2 UBLCP1 PRMT2 PCDHA4 LPCAT1 PCDH11X ELL GPM6A TTPAL NFAT5 ACBD5 CACNA1E MBTD1 GCC1 RAB23 FHIP2A DNAL1 TMEM154 CMKLR2 THRB VSTM2B FTO SAR1B AKTIP CCNH PPP1R3E PHLDB1 CLASP2 CAMSAP2 A1CF DRD1 GJB7 LRRC27 CYP20A1 PCDHA1 TCAF1 AGPAT4 HGF RBM26 KAT2B CARD8 PTH SLC12A2 BAZ2A AEBP2 SLC35F1 RELN THSD7A PLXNA2 LIN7A SPTY2D1 CARNMT1 MCM10 RASL11B ZNF709 FAM199X SAMD4B CC2D2B PARP11 RAB1A GPC4 SNAI2 ZBTB17 FUT9 LYPLA1 LIMD1 BROX IGF2BP2 MTSS1 HMG20A TDRP PHACTR2 TRIP10 PERM1 BRWD1 RAF1 TSPAN2 ANXA11 TMEM117 ZNF793 WDR1 KDM6A APOOL LIMS1 PCDHA7 USP46 NELFA DAAM1 YAP1 MRPL19 TMEM50A EGLN1 ERG28 HAND1 PPFIA1 EPHA4 GPR82 SGCE TASP1 SIX5 CSTF2T PHIP NUP58 RC3H1 FZD5 IGSF21 GOLPH3L NIPA2 LCA5 CLEC12B ATXN3 ORC2 ZNF454 DDX23 F5 NPL SPPL3 PCDHA2 SCN3A MCHR2 ANO6 VAMP7 THBS1 PHF8 RRP1B MBNL3 SCG3 PPP4R2 TFPI IFT80 GOLGA6D ATP8A1 MICAL2 COQ10B ZNF660 PCDHA3 HYCC2 BTBD7 TSPYL5 NIPA1 CHEK1 TXNDC16 YIPF2 ABCA3 TMEM216 ADGRE2 PRCP CDH11 ENTPD1 STON2 SLC18B1 UNC5B FAN1 ABCD2 MAP3K2 ATP8B4 RNF166 EIF3M ENAH LBH TOB2 IKZF1 FBXO32 DCAF12 USP37 ZKSCAN8 AGRN MYO6 ECM2 KIAA0408 MAPKAP1 ABCA8 EPC2 VGLL4 CXXC4 SMARCA1 MSH3 CEP164 XPO4 IER5L MOSPD2 CHMP2B MIB1 MIEF1 CFAP97 PDE1C GBP1 KCNK9 ZNF704 SLF2 WDR82 INSM1 ARHGEF3 ATP2B3 PCDHA5 PODN TEAD1 SPTB NCKIPSD CNTN1 NUP62 NCBP1 SBF2 RWDD1 FRMD6 PDZD7 AP1S2 GXYLT2 GIMAP4 BANK1 MBD6 TGFB2 RAB9B TERB2 ASB16 EYA3 SULT4A1 GOLGA7 SCAI SESTD1 MINAR1 ZNF566 LCLAT1 PALS2 SHPRH SGMS1 G3BP2 BRWD3 MIF4GD PXDN TTC21B PDZD8 FOXJ2 JRK MYH7B RFX3 SCAMP1 KLHL15 PCGF2 CEP135 FAM13C CCBE1 IGF2R LARP1 NRXN1 ARHGEF38 TTC38 MCCC2 IDH1 TRAK2 INPP4A KLHL31 AREL1 BZW1 CCNT2 SLC67A2 ATP12A CAMK2D SLC23A2 LDLRAD3 YIPF6 RNF11 CRKL ANKS4B ADGRG6 DR1 RAVER2 KCTD4 KRTAP4-8 KIAA1549 RBMS2 ASPH FBXL3 MAP3K20 TMX4 SIX3 SYNRG TSPAN12 VPS35L TFDP1 RBM41 RBBP4 USF1 ADRB1 PRTG KCNE3 XIRP2 GPC6 SCML4 WDR33 VGLL3 TUT4 RBMS3 RRAGD TMEM87A GRM5 TAC3 SYT4 PRKAA2 CD1C NCMAP SNAP91 PACRG PAPSS2 MBL2 PSAT1 NKTR CCDC120 LPGAT1 ZNF134 ORC4 ZNF518A ASIC5 PCDHB16 ZBTB44 TRAPPC10 CEP104 RSU1 DGCR2 KIAA1210 TF TMEM47 CKAP5 WNK3 PPFIBP1 POPDC1 SLC25A24 QKI PRKCB GMFB STUM USP38 SOCS4 ARFGEF2 HNRNPA0 CNTNAP2 SH3TC2 PARD6A MSANTD3 PEX11A CASD1 GRIN3A ZEB2 MED13 ABHD18 NXT1 DLX6 ESRRG CNIH3 EIF2S2 TM4SF18 FGD4 EDEM3 CHTF8 DSG1 LOX NCAM1 TLK1 MCF2 CCDC186 GSTO2 CCNE2 PIAS2 GPR63 VASH2 PCDHA9 FOXR2 SLC7A2 CEACAM1 OPA3 OTUD4 RGS7BP ITPRIPL2 ZFR SERTAD2 CCND2 DLD OTUD1 LHFPL2 ERBB4 TGOLN2 PRICKLE2 MCTP1 PLA2G4E MKLN1 SGCB MCF2L MAL2 ELMOD1 RNF2 KPNA4 TMBIM6 SERPINB3 SMPD3 CDO1 CABIN1 TMPRSS15 HOXA11 CORIN WNT5A CTSO OBSL1 PRKAR1A GNAQ SMAD7 GSK3B LATS1 FMN1 FBLN1 WTAP PTBP3 ZNF714 NUP133 KRCC1 CRYL1 C2CD2L CDH5 AHCTF1 BEND4 APP EXOSC6 SMCO3 PDE4D PLPPR4 RUVBL1 SLC31A1 BLID TM4SF4 EPSTI1 SLC2A10 RPE65 DYNLL1 SAR1A ZMAT4 ITGB8 SLTM SPRED1 SLC16A6 ARPP19 TIMMDC1 USP30 ITGAX NPR3 EMC1 SENP1 EVI2A SDK1 CFAP53 IFITM3 TRPS1 DLG5 JAK2 POLR1F KCNJ16 SLC4A7 PUS7 CLSPN CEBPZOS ZC3H11A PPARD MOB1A MYNN PCNX3 KCNAB1 VPS26B UBE4A STARD9 RAG1 TFAP2D C1GALT1 EEIG2 NSMAF RPP25 SULT1E1 SLC15A1 SYF2 ATP2B2 ASCL1 AIG1 TRAM1 DOCK5 FAM161A FURIN ZNF740 CLCN3 NFKBIA SEC24A FBXO40 DGKH B3GALT1 ASB14 HEATR5A NAP1L1 TMEM245 SETBP1 FSD1L ETNK1 POGZ MBNL1 ATG14 PHC3 FGF13 AHCYL2 C21orf91 OSBPL3 RAI14 DUSP11 SPPL2A FAM227A AIDA TNKS2 WRAP73 ERO1B CHEK2 PNISR TNFRSF11A MRPL30 DAB2IP RFWD3 IGF1 RIMOC1 MTMR12 POC1B-GALNT4 MAGEA10 KDM7A MED13L ACAT1 PIP4P2 PRRT2 HMGA2 CYTIP DCLK2 RSKR GNPNAT1 KDM6B NOB1 GRIK1 EFCAB14 ZNF430 FRAS1 MBD5 RAB21 SLC5A8 SKIL CALD1 ZNF445 ALDH5A1 SOCS5 MTMR3 SCD5 MAGEB4 CAMK2N1 ZBTB6 N4BP1 SORL1 ZNF250 TFCP2L1 SLC35D3 ALPL GAD1 FAM117B PARD6B PAK2 CDC50A FRMD4B TOGARAM2 CAMK2A KRAS MSI2 IQCB1 AP3S1 C11orf87 GCLM TBL2 PRR16 CDR2 MEX3D BMS1 FAM222B PAIP1 DDIT4 RMND5A ZNF486 LRRC74B PDP2 LYPLAL1 GSDMA SVEP1 TDRD9 DCAF4 ZBTB20 SCIN ARID4B SREBF2 L2HGDH KSR2 TMPO BAMBI SLC38A9 POU2F1 UBL3 JPH4 SSR1 CDK6 N4BP2L1 HIF1A KLF7 PDE9A GALNT12 SLC24A3 CA10 FN1 ADAMTSL3 CREBRF SUPT7L HLA-DQA1 MYADM S1PR5 LGR5 RNF169 CYP1B1 ZNF699 ACOT13 CDK13 SINHCAF GRID2 PTAR1 NKX3-1 MAPK13 UGT8 TMEM168 RIMS4 ZKSCAN4 SCP2 ABLIM1 THBS3 PELI1 RBMX2 SATB1 HYOU1 CYP2C8 ZFYVE28 HLF EDIL3 ELAPOR2 AP1S3 STK35 ARID2 GLDN INA PPP1CB CWF19L2 RASSF8 SPTSSA IL33 HDAC9 BEAN1 RYR2 ZMAT3 KERA TENT5A USP28 TRERF1 MTPAP ACER3 ITGAE HYKK LRRC18 MAGI3 WAC SNX4 ZMYM2 RUFY3 PDS5B PAPPA LRRTM2 YTHDF1 ALDH1L2 GFPT2 SLC1A2 WAPL ZNF518B ABCA5 CELF3 CAV2 COL10A1 SHC3 ACTR3 PDGFC MIDN SACM1L TRMT9B CTBP2 WDR20 ASXL3 KHDRBS2 FLRT2 CYFIP1 ITPKC MDM4 IMPA1 TEDDM1 UBN1 FKTN EPCIP SLC7A1 SCYL2 EPC1 STRN HLTF MTFR1 CDCA4 TSHZ3 RUNX1T1 MZT1 CPB1 MECP2 EHD4 SMC2 LGSN SUOX KIAA0825 KIF3B ZNF624 G2E3 COG6 TMEM178B FBXO8 CD109 CDC27 GATM SGCZ PCDHB11 GUCY1A1 STX6 RSL24D1 ZC3HAV1L RAB5B ZMYND11 TMED7 CHIC1 F3 DUSP19 BPIFC GPBP1L1 LRRN2 ZC2HC1C PRLR PTBP2 ACVR2B ABCC9 TMEM267 FER SALL1 FBXO44 ZNF90 WDR5 MAP3K9 GTF2I TFEC USF3 ETV1 SLC14A2 RIC8B UBE2S SUB1 TP53INP1 HLA-E SKIC3 NUFIP2 SLC26A4 DAAM2 RPGR ACVR1C TRIP12 CREB5 ZIC3 KMT2B BRD8 UBXN7 PLXNC1 CDS1 ARMC1 OPCML UCK2 RIF1 RAD21 U2SURP NID2 GARRE1 MTX3 NRG2 STAT5B GNB4 RETREG3 ERCC6 OLFML1 RAB3B TANC2 GNA13 RCAN3 ERCC4 CNN1 PDE3A PDE4A MTMR10 PTPN22 P4HA3 CHL1 STK38L CNTLN GGH SLC25A23 DYNLRB2 KCTD13 AHR LNPEP CIAO2A ARL5A TMEM185B DIPK2A PHF20 SEMA4D CPM ABI2 MKX SLC6A11 CCDC88A C1orf21 C3orf70 ATP7A TRIM22 RNF138 E2F7 LEF1 TMEM52B DDHD1 GOSR1 FZD3 RBM8A TNFAIP6 ZHX2 PPARGC1A PICALM ERMN GUCY1A2 KDM5A PIK3C2B NEK4 AFG3L2 PRAMEF2 NTRK2 RPS6KA6 ENPP1 ST7L KLF11 TLCD2 NIPSNAP3B SOCS2 HCFC2 CPPED1 ALDH6A1 NEXMIF SEC22C CREBZF ANKS1B HACE1 SEMA3C CCNY FUT2 FLVCR2 GABPA MTHFD2 LRP12 DPYD CBLB DENND5B NRP1 ANKRD50 HNRNPU SSTR1 ARPC2 ARL15 PAX5 ELK3 SP2 MS4A4A ATP11A ZNF484 BBX SVBP GPM6B TCIM PSMB2 ACYP2 REST BCAT1 DNMT3A SAMD5 SMAD5 ESYT3 PCDHA8 DENND5A KRTCAP3 RBBP9 ACBD7 CKAP2 RIMKLB CLDN8 MARCKSL1 EIF4G3 MT1X SLC18A2 MRTFB AKAP7 CELF1 PIGR PPP1R9A LRCH2 SESN3 PIK3IP1 FAR2 PCDHA10 INSL5 UNC5C TMED5 TXNDC12 SREK1 GMNC MRAP IFRD1 CEP350 KLHL29 GRIK2 MCFD2 CNOT4 BPNT2 TBC1D24 MOGS NUCKS1 CCSER1 PHF6 STARD4 GRIA2 SLC7A14 MRPS21 ZNF257 FBXO42 TMEM263 KLHL41 CFAP91 CRYBG3 OR11A1 BAAT JAM3 CPLX2 KIF13B RAVER1 PCDHA12 ACAP2 GORAB PFKFB2 CDH20 ZFP28 OLFML2A SNIP1 BNC1 PAX3 ANO5 PCDHA11 ZNF275 NRARP KIF2A DIP2C THEMIS GEMIN8 LPP EVI5 MAP3K21 SUSD5 COX15 MIP DEK KCNMA1 DNM3 ANGPTL3 LRBA SRSF1 METTL15 SEC24D ARHGAP12 MCM4 LENG8 BDP1 ARHGAP21 SPATA6 EML1 DCX PCDHA6 GPAT3 HOOK1 NUMBL GRIA3 KIF5B UTP25 ZCCHC10 LRRC4 CYGB SMAD2 RICTOR VASP PCMTD2 QSER1 EIF4A3 ANKRD28 CDC14A PRKCA NXF1 IGFBP5 RUNX2 FOXA2 TMEM229A DPYSL2 TBCA ST6GAL2 SETD5 FRY CADM2 VWC2 GLRX NADK2 NR6A1 SYTL4 PDE7A PTPRC ATXN1 ZCCHC3 FOXO1 STMN1 MAN1C1 ARID1B CAVIN1 PDK1 TMEM170B CCN2 SMIM17 IL34 MFAP3 TMEM170A HCN1 OVGP1 CEP97 GNG10 SYT16 ANKS1A NR2C2 NCOA5 PELI2 TRIM63 ZNF92 FTH1 ELF3 NDUFA5 RNF217 NMRK1 G3BP1 ARHGEF6 ZNF451 PABPC5 PDE8A KALRN MIER1 GPR180 GNPDA1 PIP4K2A MPDZ CHST11 CREB1 HDLBP ABHD6 STK4 C9orf72 CLOCK DAXX SLC9A6 ARB2A CACNA1D ALG14 ZSWIM5 PCNX1 LRP4 PSD3 SAMTOR TRIB2 PRR12 KIAA1671 ABCB10 CDC42EP3 CD164 UTY SOCS6 GRB10 CYBRD1 SMARCA5 CREB3L3 SGMS2 MAPK9 PRAMEF14 NEB CBLN4 SIX4 HS2ST1 NCOA2 TLE4 TENM1 VWA2 PPP1CA ADAM22 EPHB1 DAG1 SPIN4 TRA2B LRRC59 MAP1B C1GALT1C1 QTMAN STRN3 GOSR2 LINGO2 GFRAL BCL11B HIVEP2 SRGAP3 MAPK8 IFT54 ANKRD17 B4GALT3 RTTN ACKR2 ICE2 ZNF493 WWP1 PDLIM5 REPS2 RABGAP1 ZEB1 UNC13C ATL2 METTL14 ANKRD44 PGRMC2 GRIK4 MLF1 ZNF326 RIGI GOLGA5 EPHA8 PHF12 LRRC8C TMOD2 FOXP1 NCOA3 CREBBP KLF12 MSRB3 EHF KRT38 TAF1L SCAF11 TIFA BACH2 TSKU PGBD5 SLC44A5 NSL1 EIF4E3 BMPR2 NFIA LSAMP VRK1 DCLK1 TRAF7 DCDC2 SLC38A7 CLNS1A YAF2 ARID4A SLC27A1 SLC16A9 SSBP2 BCOR CD99 CORO1C PPP1R3C TSR1 KCNMB2 HEBP1 SYAP1 FGL2 PKP2 CHST8
Column: media-9.xlsx-GENE_all-Unnamed_174
Caption: the total 64 miRNAs identified, 50 had targets commonly predicted by all three software (**Supplementary Table 7**)

Genes (185): KPNA5 PPP1CB GMPR2 IMPA1 EXT1 ATXN3 AKR7L CRIPTO PRSS22 CCPG1 CACNA1D EPCIP ZNF441 RNF144B CRYAB CHMP7 AMIGO1 HIF1AN HS6ST3 RERE STX11 DOCK7 MSL3 AFG2A ZNF675 FAM131C EFHC1 TAOK1 STXBP4 SLC14A1 TPM1 CADM1 RCC1L AK4 MITF C9orf153 SGSM1 PIK3CD PRKX GPR174 DPF2 RNF115 HIGD1A GULP1 RSL1D1 RCHY1 SLC8A3 ABCC8 SNX20 CRKL RGS17 OR2T12 CALCR LPAR1 ONECUT2 UBE3B AKAIN1 PARD6G PGCKA1 ARHGEF9 SPRING1 GPSM2 NRXN1 EMCN TAL1 FAM221B BMF FGF5 MRPL37 PAX3 GFPT1 PENK PI4K2A MCF2L2 MMP8 ANKRD28 SLC6A14 ITPRID2 ASXL1 DNAH14 SIGMAR1 RAB7A ZKSCAN8 BOC GAS2L3 TBC1D2 MAP3K19 LDLRAD1 MTHFD1 OR5V1 GYG1 SAP30BP HYDIN WDR12 TMEM200C CCDC30 PANX2 B3GALNT2 SKAP2 CCNA2 CCDC71L HDAC9 KCNB1 ASXL3 GON4L PTPN14 OR52N1 NAALADL2 OTUD4 JAK1 TAF11 AP1S2 ACTR3 ZNF26 BCLAF3 MPV17L PUS10 C18orf54 FOXN1 DEPDC5 MAPK8IP3 ZBTB8B THBS4 PAPPA2 BAG2 SLC16A7 L3MBTL4 TSPYL2 DERL2 PPM1A GDF11 FAM241A MAP3K13 INHBA FAM117B FRAT1 ZNF597 H2BW1 POLD4 FRMD4A PARP9 TMEM255A P2RY6 SLIT3 OR5AS1 PDE6A LITAF CNTNAP3B MYO3B ANGPTL5 SMIM19 PXYLP1 PAQR8 RBM38 KRTAP5-6 KCNK3 USP40 AKAP10 ZBTB46 CEP57L1 UBTD1 MED1 CDR2 ZNF823 GNE SLC2A6 LTO1 SEPSECS TUSC3 FUT8 CT45A9 CALHM5 CCR2 POLE TPCN2 PCDHA4 CLEC3A ATR FGFR2 NTRK3 GYPE COA7 F9 IFT57 ATAD2
Column: media-9.xlsx-GENE_all-Ov_miRNA_EV_59
Caption: the total 64 miRNAs identified, 50 had targets commonly predicted by all three software (**Supplementary Table 7**)

Genes (410): CCSER1 SATB1 YTHDF3 RNF170 MFSD6 UBXN2A AK6 G2E3 PCDHA4 DOCK9 BEND7 SHPRH PHIP PIAS2 SORBS2 XKR4 UGT3A1 SATB2 MPZL2 TRA2B NIBAN3 PDE1C PRKAA1 TENM1 GPR137C SLC26A3 SLC30A4 NIPAL1 MYLIP MAP1B AP3B2 ZNF207 BTF3L4 PRMT3 ZNF546 ZSCAN31 RCOR1 SYNJ1 TMEM161B TXNDC8 CEBPA ARF4 KYNU TCF4 AKIRIN1 ZNF99 TP53AIP1 GAS2L3 MEF2A PCDH17 PEX13 ASH1L PARP8 CCDC169 RPS6KA3 RGS5 MIER1 NPAP1 MGAT4C KLF15 MOSPD2 DIS3 AGPAT5 SETD7 PPTC7 CWC27 HYCC2 NAV3 PLGLB2 RHOT1 CRCP SLC15A2 ADAM10 PAX5 TSHZ1 CDKN1B ZNF652 MAPK9 TP53INP1 ZNF564 CTTNBP2NL BCL11A SPATA17 HECA CNTD1 KCNJ6 HUS1 NT5DC1 PHF20L1 HOOK3 UBTD1 CYP2U1 FGF14 NEGR1 GYG1 KCTD16 MYH11 PAPPA TMEM192 ANKRD17 NKX6-1 USP38 MYCBP2 GPHN KCNB1 WDR72 CALCB RAP1B AK4 ALPK3 MBLAC2 GGNBP2 CAND1 FUT9 FRMD6 TRIM36 ALG10B MRS2 RBM23 DTWD1 ACP6 NRG3 SLC9B2 C18orf21 CLASP1 PAPOLG PLCB4 C11orf21 SUSD4 RASSF6 SCN7A DAG1 MYO5A ESCO1 ROR1 FBXO33 RNF125 NOVA2 CDIN1 CAV2 ZC3H6 TMEM45B VWC2 ASAP2 TMF1 VSTM2A KCNQ5 CNN3 FNDC3A SYNPR EPB41 KLHL7 ZNF675 SPAG16 TRIM55 HPGD CROT PHLPP1 WDFY3 TOGARAM1 PGM2L1 BMP2K REPS1 MEGF10 GUCY1B1 DMXL1 EFR3A ARHGEF12 MEAF6 POLI ATXN7L1 SLC6A4 ACBD3 MYEF2 DDX50 CXXC4 CCDC82 USP15 ZNF385D ARHGAP24 PPCS HNRNPA2B1 ST6GAL2 TRIM10 SRSF1 HAPSTR1 GMPR2 ADGRB3 ZDHHC21 CHMP7 PAX6 NDST3 ELAVL4 MEX3B NPNT ANKRD34A DNAI3 FSIP2 GUCY1A2 NHLH2 CCNT1 TXLNG LPCAT4 AMACR GDF11 TMEM106B PCF11 RAB2A LRRC31 VAMP2 WDR44 PFDN4 RGL1 BTBD3 TRPC5 MOB1B SAMD4A RGS18 RBAK XPO1 CELF4 PYGO1 KPNA5 SP100 SOCS6 OPCML RSBN1 RNF144B NTS FLRT2 ZDHHC15 AGTR1 CR1 RNF217 NTRK3 ARID1B RLIM POF1B HSP90AA1 CSN2 RBM5 F2R ATP13A3 TMEM154 HAS2 CAMK1D STC1 GFPT1 GPATCH2L LAX1 CDH7 DCUN1D5 TBC1D14 CACNB4 CSMD1 SLC25A5 IQUB ASAP1 SLC71A2 POLD4 NEUROD1 SLITRK1 OTUD4 CYP24A1 NPAS2 ROCK1 STK17B MRPL35 CSRNP3 LMBRD2 ZKSCAN8 LRCH2 OSBPL6 C5orf15 ANGPTL1 G3BP2 HGF SCFD1 NR3C2 MTAP PSME4 SLC7A11 VTCN1 PCNX4 DCLK1 RIC1 EPHA5 ZNF229 SLC25A16 KIAA0319 LRP11 TRMT10A CRISPLD2 CD200R1 SMAD2 SCAF11 SDR42E1 CHD7 PAXIP1 CLSTN2 PTAR1 HNRNPU CAPS2 MARCHF1 LPP ENOX2 ABCC12 MEGF9 RAD50 ZNF382 ZNF280C AGFG1 PUS7L NKX3-2 XRN1 IRF8 EIF2AK2 NBEA CBLN4 SEC24C PLGLB1 ACAN NHLRC2 PHF20 SLC35F5 HERC3 ZNF608 CLVS2 FOXJ3 SMC6 MESD BACH2 OLFM3 HSPA4L UNC5D HBS1L ZNF599 RFTN2 NLGN1 RNASEH2B ZNF571 CALCR KCTD12 ADGRE3 GTPBP10 FAM149B1 CREB5 STK38L SLC35A3 CPNE8 ZNF585A RBL2 P2RY1 MED1 MBD5 PDE4DIP RFK ZNF649 NRXN3 EBF3 TNRC6A ATG7 MINDY2 DZIP3 PALS2 PCDH9 KCTD3 DGKI TNRC6B SLC26A7 ARHGEF35 ROBO2 ENKUR PCDHB13 IQCK CHEK1 DNAJC17 RICTOR UBR2 FGF13 CIAPIN1 ARPC5 IMPA1 DMD ISOC1 STRBP LRRTM2 SLC2A2 KCNA4 WSB1 PIK3CB AP3D1 PLD5 MEF2C BNIP3L PAX3 CRIPT NAALADL2 ANKUB1 MMP1 ZNF529 ERG SGMS2 MNAT1 C15orf40 IYD CLEC12B B4GALT6 ABHD13 ELOVL2
Column: media-9.xlsx-GENE_all-Unnamed_176
Caption: the total 64 miRNAs identified, 50 had targets commonly predicted by all three software (**Supplementary Table 7**)

Genes (168): GDAP2 PHF20L1 CEBPA FBXO33 CROT PAX3 ERG EPC2 CAMK1D ACTC1 FBXO22 SEC23A CDKN1B DEPDC5 CACNA1G ZSCAN26 ZNF652 PTPRS IKZF2 CSRNP3 ARHGEF12 MYCBP2 DIS3 RALGPS1 GPHN RCOR1 PCLO MUC17 RPL37 ZNF280D ZBTB41 KCNK9 SULT1E1 ANGPTL1 PTHLH FER NOVA2 F2R SPC25 PFDN4 MEX3B DMD IL2 GYG1 DENND5B OTUD4 ZNF697 NBEA MFAP3L MALT1 MAP1B ADGRE3 ANKRD34A SMC6 MAST4 GUCY1A2 ZNF564 TSHZ1 NHLRC2 YTHDF3 MB21D2 PRKRA PAX5 NEUROD1 DAG1 DMXL1 ASAP2 FNDC3A PHLPP1 PALS2 MMAA SYNJ1 KLHL5 TMEM161B TAPBP WSB1 SHANK2 TNRC6B NR3C1 TCF4 ELOVL5 NLGN1 TBC1D14 MRS2 TRIM55 NSUN6 HECA PAX6 ENOSF1 SAMD4A TNRC6C TP53INP1 CAT CRIPT MEGF10 XRN1 PGR OSBPL6 DHRS12 HCN1 KLF15 OPA3 ADAMTS9 TNRC6A CACNA1D ZNF99 STK38L ZNF665 KCNQ5 ZNF585A ADGRA1 CHMP7 RBL2 TRIM33 SEC14L1 KCNA4 BCL11A GUCY1B1 TANK TRIM36 LIN7A GPATCH2 LMBRD2 ARPC5 TRPS1 AZIN1 NBPF12 CHD7 RFK SANBR RBAK TOMM5 MYO5A NRXN3 ELAVL4 ZDHHC15 CFLAR CNN3 PSMA8 CDIN1 ZNF382 TAOK3 NOLC1 MED4 CPOX AP1S2 WDR44 FGF14 ZNF529 ROCK1 STT3A VWC2 LPCAT2 CLOCK FGD6 KCNB1 CYGB ORC4 CSN2 CWC27 CACNB4 XPO1 STK35 DOCK9 CELF4 ZSCAN31 BACH2 PCDH9
Column: media-9.xlsx-GENE_all-Unnamed_177
Caption: the total 64 miRNAs identified, 50 had targets commonly predicted by all three software (**Supplementary Table 7**)

Genes (28): SNCA CYLD PALD1 GOLGA7B ATP5MG HDAC8 TSPAN7 RNMT ZKSCAN5 RYBP SOWAHA ANKRD52 ZIC4 CRYAB POLH DEFB134 ARIH1 ELP2 COQ8B PPP4R1 CDH6 BEND4 IMMT SOX4 ZBED4 PCDH10 HGF BRS3
Column: media-9.xlsx-GENE_all-Ov_miRNA_EV_60
Caption: the total 64 miRNAs identified, 50 had targets commonly predicted by all three software (**Supplementary Table 7**)

Genes (1180): BCAT1 PTP4A1 ZFX SGPP2 RCOR3 NIPSNAP2 PRKCA CYB561 XPNPEP3 ZKSCAN7 DYRK2 RGS20 OSBPL8 DDX46 ZNRF3 ADGRG2 PRR23A STK35 HNRNPR IGF2BP2 RFX7 ZNF503 PTCH1 NEK7 TSPYL1 RLIM UGGT2 AGFG1 MRC1 ST6GALNAC5 ATXN1 KIAA0825 NEGR1 POU2F1 SFT2D1 TMEM38A STK17B CEP85L MAPK9 GPM6A LRRIQ1 OSR2 REL ANGPT1 CEP68 MLLT3 DNAJB6 MINDY3 ABCB11 CADM2 ARHGEF12 RAB2A VSX1 BAZ2B STRN3 QSER1 QKI ADAM22 NFAT5 FNIP2 POGLUT1 PCSK5 RPL15 ELAVL4 MIER1 RECK LXN SEMA6A USH2A GPC6 STPG1 TPTEP2-CSNK1E RUNDC3B GAS2L3 GRM1 CEPT1 DCC P2RY10 PCMTD1 RNF115 NDUFA10 MTHFS DDX4 CCNYL1 CACNA2D1 DYNC1LI2 MEF2A TMX3 ZNF704 OR7D2 PTPN4 MAB21L1 GP2 LRRC8B APC TACC1 ME1 PDE1C GLYR1 TTC8 GK5 ANXA9 PDE3A GDPD1 KAT6A IFIT2 GATC KBTBD3 DCAF8 ST20-MTHFS SLC24A2 TMEM169 SMC5 ACER3 LIX1L BTG2 SH3PXD2A ALG9 APEX1 PRR23C CADPS2 PPAT PCDH10 SLC30A6 HMGN3 DHTKD1 HBS1L SYT4 SRGAP1 PSMD12 CXCL13 NUP153 KLF12 PNISR CASK GPR15 PNMA2 CCDC88A ZBTB21 CRYZ ACBD7 CREBRF LRIT3 ANKRD13C PAN3 SLC2A12 MCTP1 CPNE4 SIX4 IL7R ASCC1 ZDHHC15 THRB MCM4 FOXQ1 VPS4B CPE FBXO43 NUDT15 PLEKHA1 CHD9 UBTF RIBC1 HDAC9 MAIP1 EVI5 NFKB1 PDZD9 ADAM12 ZBTB41 TMPRSS11A SERINC1 NR5A2 SSPN SLC9A2 APAF1 TM4SF20 FAM114A1 SLC35A3 PLEKHA7 RAPH1 SLMAP WAC TFAP2B LRRTM4 NCAPD2 EMCN EMP1 GIGYF2 PSG1 MYLK3 TOB1 NEUROD1 ETV5 PPM1B ADAMTS2 SMARCA5 ARHGEF7 OSER1 C1GALT1C1 DPP10 MPRIP HTR3A KCNT2 CCDC121 RNF20 WDR12 ABCG2 MAML3 ABRAXAS2 EVI2B ODAM MYT1L ATP6V0D2 RABGAP1L GFRAL USP45 SP4 PRNP M6PR PPARGC1B NIT2 FBXO25 IGDCC4 VGLL3 SESTD1 ODAPH MUC15 RNF2 GALNT12 RNF169 DNAH5 MIEN1 ZNF680 CRKL SCAI KMO CCDC112 ENPEP ANAPC10 ZNF721 MLF1 PDE10A LRP12 IPMK ALG13 VAPA SERPINE1 CD1D EPC2 SORT1 EXOSC9 BUD31 TLE4 NIP7 CENPL PSD3 ZSWIM6 SEC24A MED26 PDE4D HOOK3 SH3YL1 TTN CPEB3 SGMS2 NRIP3 KPNA6 ZNF532 FAM117B ZNF584 TGIF1 ABCE1 ARID2 PRKAA2 MOXD1 LRRTM2 DSTYK HSD17B7 TRAPPC10 CUL5 DPP4 UEVLD ITGA2 DUSP6 GAREM1 MDGA2 SLC22A3 SMAD4 RUFY3 ERCC6 CHIC1 ZNF800 CACUL1 C19orf73 PRICKLE1 TMEFF2 MRO PDLIM5 COIL SCML1 SLC38A11 SNX6 GFPT1 ERMN SBNO1 ZBTB20 C11orf87 RBFOX1 RSBN1L PABPC1 NCKAP5 ASPA DYNLT5 COPS4 TFEC FAM204A FRMD4A POLR3G DNAJB14 USP37 TMEM260 FUNDC2 NDN BMPR2 GABRA1 GGA2 UGCG DACH1 ZCCHC2 RNF128 UNC5D ATRNL1 SEC62 RPS6KB1 E2F8 CYLD DCAF12L2 TRPM7 FTSJ1 MAEA CALN1 DNAJC16 SRP9 ANKDD1A IMPG2 TXNDC16 WFDC5 SH3BGRL2 CDK2 SLC35F5 TAOK1 DGKK PTPN11 RAB9B CDKN1B CALB1 WTIP EIF5A2 PLXDC2 POU3F2 BNC2 CNTN2 FOXA1 INVS GNGT1 LDHC DENND4A DNER DERA PTPN12 CAVIN2 ZBTB44 EOGT FGD6 MATN3 SLITRK5 CCSAP GNAI1 MOCS2 RBFOX2 CISD1 PRUNE2 VPS37A LSM11 OSTF1 GSTCD SLFN11 ERBB4 CYBRD1 ADAMTS5 FANCI PLCXD1 RBPJ OXR1 TEX30 COL19A1 PLPPR2 PKNOX1 PHF20L1 KIF1B PREP GCNT4 SREK1 DPYD SLC4A4 TTPAL GPATCH8 FAF2 IFNA2 CSRNP3 MS4A12 ZNF85 SLC25A32 ARHGAP5 CCDC117 ZBTB10 EAF1 CFL2 CREBZF ACTR5 ZNF569 CCND1 SPRED1 ZC3H7B REEP3 CNKSR2 YIPF6 ELOVL7 PPBP LHX2 ITGA4 MTREX TNKS2 CDR2L ZNF570 APOOL FBXL17 AMD1 GALM VMP1 SANBR FGA VTI1A EHD2 CLTC COL4A1 TMEM47 C10orf105 PDCD1LG2 DHX32 COMMD3-BMI1 LGSN EDIL3 TMOD3 PAQR5 PRP4K IPO5 RALGPS2 NAXD LANCL1 SYNPO2 TIPARP FIGN ELMOD2 PDK4 KAT2B HEXIM1 ENPP4 CTNS ADRA1A ABHD5 CLCN3 SPDYE3 EBF2 FAM169A ZBTB7A KLHL2 NR2C2 CDCA2 BEND2 AKT3 RALB MAP7 STC1 CSNK1G3 RTRAF CD24 OAT VPS26A ZNF449 CLCN4 CNOT8 TNPO1 ITGA6 YAP1 CRYBG3 COG5 G2E3 TNFAIP1 CCNJ SNX13 IFFO1 FMO2 MIB1 EMP2 RGS13 IFNA8 ANKS1B PBLD C5orf24 TEAD1 TMEM63B DOCK10 WWTR1 MAP4K5 LYSMD3 YRDC SPDYE1 EIF2S1 NR3C2 NAA50 HERPUD2 KCTD3 HIVEP2 PRR23B AAK1 RBM46 MRPS5 KHNYN CILP FAM168B PID1 TMEM14A FREM1 RBM38 NAPB TBCEL C1orf198 TFDP2 C16orf54 PTCHD1 ENOSF1 RASGRF2 CASP8 CLIC4 WDSUB1 MMGT1 MTAP PTAFR TANC1 HLCS HCN1 COX7B2 UBR3 CCNL2 GMFB PPFIBP1 PDK2 ZNF770 UFM1 SLC25A21 CD55 SLC9B2 GOPC UGGT1 NUDT9 ENY2 RAB8B ELAVL3 SREK1IP1 FHL1 GNG12 ZC3H12D CFAP91 VPS13B GATAD1 AFDN DSPP XIAP STK38L ZNF507 SEC14L1 OR6A2 TFF2 FSD1L USP15 TCEA1 RAP1A DPY19L1 MTCL3 GJA3 HAPLN3 ZFY CACNA1E TRIP11 ZIM3 NPC1 YAF2 CCDC141 BET1 MSTN CDCP1 ULK1 DNAJB9 ZNF706 CCT8L2 LSM12 RPGRIP1L MAGOH ABLIM2 FUT9 FERMT2 CHAMP1 HSPH1 MAP3K7 TNRC6B CPD SRSF12 CYP26A1 SAYSD1 EIF1AY C10orf88 RRAS2 SCG2 UNC13C MYO5A RMDN2 DCUN1D4 FDFT1 GABPA SH3BP5 PGD PLAG1 ZFP28 GPBP1L1 SELL SGCZ POU2F3 DERL2 NSFL1C NUP50 PABIR1 IL33R ZNF708 TAPT1 CREM YWHAH TPGS2 TMEM108 GABRA4 DESI2 NR1D2 BCAR3 CEMIP2 C21orf91 FEM1C STXBP5 UGT2A3 DHX33 ACO1 RIMS2 PHF3 EIF4B TTC6 SH2B3 LPAR3 CPSF6 ZNF215 TENM1 NONO CD44 DAB2 SEL1L MEIOC MYOZ2 FHAD1 ADGRB3 MBTD1 SRSF2 SYN1 GCC2 SOX11 CCDC73 NTAQ1 NEK10 PIK3CG MEX3A REPS2 RPE ATP11B FAXC DCLK1 NAA30 KLB CHD5 ZDHHC13 FGD4 KIF3A TMEM64 PSEN1 BRWD3 SLC25A31 ONECUT2 MANEA NECTIN3 EDEM1 GLYATL1 SLK PRTFDC1 SOCS4 TP53TG3 HECTD2 CHRNA7 CUX1 DDX17 MORF4L2 FKBP5 MARK1 RANBP9 TFAP2A XPOT KMT5B LUC7L3 SMAD3 SENP6 RNF180 RNF217 XPO4 PDE7B ZNF451 CCDC50 MON2 UQCRB HAPLN1 TNFRSF21 GMNC CCND2 NT5DC1 ACTR3 GALK2 FMNL2 NETO1 PLA2R1 KLHL31 UBE3B PRKAR2B RBMS3 TRPC1 NCOR1 LRP2BP IMPG1 MLIP IL16 SV2B ZNF227 C18orf54 FNDC3B RPS6KA3 CDYL2 EML4 TTC14 SETD6 CDK12 ATRN PLSCR1 PPP3CB UBAC1 ZKSCAN4 UBE2Q2 LGR5 RADX CCR6 RAP1B PLCL1 NOC3L NUDT4 HOXD1 RIMKLB G3BP2 SGCE RGPD8 SLC44A1 CDK6 LNPK PDE6A IGDCC3 ZDHHC3 NDFIP1 AICDA ADIPOR1 FOXG1 CTDP1 ORC5 RTKN2 XRCC4 KCTD16 TMEM135 TERF1 MYF5 MPDZ MBNL3 WNK3 CLCA2 UBE2J1 AP4S1 PPARA EFNA5 RAB9A AKAP12 CDK14 PCNP AKAP13 COX15 ARHGAP29 RNF144A MOSMO YY1 SERPINE2 LIPA ANP32A ITPR1 SNAPC1 CTTNBP2 ZNF681 ST13 KLHL15 HTR2A RBM44 OOSP2 GOLGA3 COL10A1 CGGBP1 MCC MTMR9 SLFN13 FLI1 NCAM1 SIX6 CNTN1 CXCL5 TMF1 CA1 MMP16 RFTN2 KIF14 TMEM17 PICALM CNTNAP2 SAV1 GPR85 SH3RF3 TRABD2A THSD4 RHEX MTX3 ZNF529 CAMSAP2 SETBP1 GLDN ACTR2 EMX2 MED13 PPM1A ATP6V1C2 PRKCI COPG2 JMY ZNF148 MID1 UGDH ERC2 GPM6B SLC39A14 ARL13B TRIM71 GATM CASR ZNF699 SESN3 RB1CC1 MAPKAPK5 AKAP6 DLG1 POLR1F FAM217B INSM2 STRN GPR37 TFDP3 UBE2B CH25H SEMA5A ZNHIT6 PRKX SH3BGRL PCDHB14 CTLA4 STYX HPN NEXN HELZ OLFM3 FAM76B ITM2B SOX9 JAG2 DUSP7 TSPAN12 PRTG ZDHHC21 WWC3 NLN MXI1 COL4A3 CYYR1 CREB5 OPCML ISM1 ATOSA IFT80 DAXX CCR1 BEND7 SOCS6 CLASP2 SLC10A7 CDC40 PCLAF ZC3H12C SFMBT1 PRPF40A PLXNA2 PEX12 PI4K2B GRIA2 KANSL1 STX16 MAP3K2 ITPR2 KIAA0408 PCDHB9 KIF3B RNF138 RAP2A LBR SPOPL NHSL3 TTK CEP15 ATAD1 SLC49A4 PCGF5 LRP1B MFAP3L GUCY1A1 RC3H1 DAPP1 TENT5A PTBP3 SLC12A2 GPR82 ING2 UBQLN2 USP33 KITLG SRGAP2 CCDC102B SATB2 PIR EIF3M POGZ RRM2B RGS7BP ATXN3 TMCC1 FRS2 BRWD1 RORA TRAPPC8 PHAF1 ADAMTS18 AKR7A3 TGFBR3 RAD54L2 PCNX1 JAZF1 KICS2 KMT2C MGAT4A GPD2 ISCA1 EP400 DMRT1 PNMA1 INTS6 NANOS1 MBLAC2 ANGPTL2 CSNK1E FZD3 POT1 STEAP2 CCNY CCNT1 CANX CFLAR SGMS1 PTER MICB SLC22A23 POLR2M HMGCS1 ACSL6 ARIH1 SERP1 FNDC3A LYRM2 WRNIP1 RGPD6 NRIP1 ITGB1 ZFAND3 LRRFIP2 TMEM263 MAPK1 ZCCHC10 ENTPD1 INO80D COL24A1 JPH1 GABRG1 B4GALT1 RAB5IF DENND1B PIP4P2 ZMYND11 CEACAM5 TMEM183A CCDC186 SPATA6 ARPP21 KDM5B JAK1 GDA SLC6A15 GPR12 TMEM184C FNIP1 CPNE8 SMARCAD1 ANO5 APOLD1 CLPX CDC27 RAB11FIP2 VAPB VPS50 ARCN1 ZFP3 ADAM23 LAIR1 RAB22A ARAP2 TP53TG3B ACTBL2 RGPD5 CKAP4 FBXO33 JCAD NDC1 GNB1 ZXDB COL4A4 TINAG CADPS ATG4C MORF4L1 HSF5 TBL1XR1 ZFHX4 ERP44 DNAJC10 RPS6KA6 TP53TG3D SDF4 NOX4 TRAF7 STK24 NAA20 TRAF3IP2 TMEM170B CREBBP CLDN18 PEX13 ANKRD50 ABCA5 CLVS2 FAM241A CDH8 GRIA4 SPDYE6 SLC1A2 PSMC2 TCEANC2 RGPD4 SUMO2 GPHN RAB21 TSLP PGR CD164 ETV1 CEP120 TRUB1 DCUN1D1 GPATCH2L CEP170 ADAM8 ATF2 TIAM1 ZNF138 PRDM11 SECISBP2L GCOM1 TET3 NRG1 PRRC1 LPP C5 SLC16A9 VPS13C TDRD15 AFF4 SLITRK4 CACNB4 NIPA2 HLF SRSF1 URI1 ASB9 SCOC PHEX GXYLT1 TP53INP1 TIGAR GPAM INSC ABL2 NXT2 PCDH15 PTEN MCM9 ADAT2 CHTF8 EFCAB14 HDAC7 SRPK2 NPY1R SPDYE5 GLB1L3 PHIP CCDC6 RLIG1 ARL15 GLS SPAST ANKFY1 MIA3 HOXB2 YIPF5 DDX43 ZNF550 SAMD8 USP12 MTF2 GPATCH2 ANK3 NTF3 GSK3B
Column: media-9.xlsx-GENE_all-Unnamed_180
Caption: the total 64 miRNAs identified, 50 had targets commonly predicted by all three software (**Supplementary Table 7**)

Genes (402): PLPBP ZNF627 SEC31B SLC38A1 P2RY8 KIAA0319L TET2 CASK DLX3 TBC1D8B ELMOD3 ABCC8 RAB5A ZNF37A NSD1 ITGB8 RD3 RND1 MMEL1 BSCL2 CYP8B1 NOTCH2 CDK2AP1 PAK1 ST8SIA1 TMED10 IQCE ZNF891 HCN1 HSF4 CLEC16A SMYD4 SAMD4A FBXO3 DPP10 ZNF582 OVOL1 FAM217B C16orf54 SLC35D4 PER1 MBNL2 ANKRD40 NSL1 UHMK1 GOLGB1 RNASEH1 EEF2K PSD4 RBM6 STX17 TSHZ2 INO80 FAM120C ZNF556 GSTM3 PHF24 GNG12 OVCA2 SDR42E1 SLC7A7 SLC5A3 MIDEAS CRIM1 IFI44L PTPRO MAP7D3 ZBTB25 ZNF585A PPP1R12B MAPKAPK3 ATG16L2 COA7 SYNJ2 PTPN4 SP100 EZH2 AKAP13 BNC2 ACTR10 ACSBG1 CLCN2 SEM1 SIAH3 UMODL1 ZNF182 IRX5 SERHL2 EXT2 LOC107983987 ZRANB3 URM1 C16orf86 NOL4 FRK CLK4 CELF2 FAM241A HIP1 SLC35F5 ARHGAP15 TRPM7 SNX16 ZNG1A PCDH7 NUP107 SMR3B SRRM3 RBM18 SLCO1A2 RAF1 ARL10 OR5AN1 ERICH1 ARHGEF3 RAPGEF3 MAP3K2 PDE4D SLC45A4 RPS6KA5 CYP2W1 BPNT2 EFNA3 LNPK ARIH1 HIF3A AHCYL1 ADAMTS17 FNDC3B OXNAD1 CDC23 MMP19 GTF2B STK32B DTX4 CAMK2B CHSY3 FAXC SLC39A8 CNKSR2 HDGFL3 LIN7C MID1 CLCN5 COL4A6 OSBPL3 GJC1 NTRK3 ARL13B SRRM4 LRRC37A3 PLCXD3 QTRT2 CYP20A1 NCOA3 IRX6 CDON DFFA SIK3 MAS1 MSRB3 POLR3C ZNF211 PCCB TENT4B APTX CCDC90B ZNF791 KARS1 TRIOBP DNAJC27 FAM222A DNAJC3 TLCD2 PSG7 SPRYD4 CEACAM7 ABHD2 EML5 ZMYND19 MLYCD CLN5 ASH1L DGLUCY NLRC5 DCX DEXI MED11 MOK NIN RFC2 PRR14 ABCB9 MOCS1 VWA2 SYT14 FAM78A CLCN4 UBE2L6 SLC30A2 SLC45A3 CPSF6 DPH1 MON2 C1orf141 PPP1R12A ALPK1 CFAP97D1 KIAA0513 TRIT1 NXF1 ZNF212 CAV2 DAPK2 CCDC40 MAGI1 SAMD13 DCLK3 DCST1 NUDCD3 RAP1B ESYT3 FAM186B SRRD ZNF699 NFIC DYNC2LI1 SORCS2 ANKRD9 WASHC4 CARS1 FZD6 CHMP6 ACSL6 MRPL33 TMTC1 CLIP3 ZNF648 TMX4 ZNF487 ZBED11 SKA3 BTBD7 GRIN1 KCNJ6 SNX4 DCTN5 CDK15 EMILIN1 JAK1 ATXN3L SLC27A1 NCSTN APOL3 ITSN1 RPL10 CALCRL INTS2 TEX14 MRPS23 ECM2 LIG1 TLE4 OR51A4 KCNC4 GANC ADAMTS15 BCR DKC1 TMPRSS4 ZBTB37 ADORA3 TTLL13 TSEN2 LDLR SORL1 SNX1 FARP2 SZT2 MYLK3 TJP1 SUSD6 SPRN UTP25 KRTAP8-1 PLEKHG4B WDR37 DLEU7 ILDR2 RBM48 TP53AIP1 PRICKLE2 GRIN2B C1RL CFAP221 SYMPK SLC11A2 M1AP ARHGAP32 MBD5 RMND5A ALS2 GATA5 RAX2 ZNF343 RBM7 CGNL1 WSB1 NR4A2 SCN5A ITIH5 TMEM59 KIAA1614 VTI1B SMLR1 NQO2 TRIM29 LRRC19 CASP10 TARS1 WTIP CREB3L3 HSD17B2 ERBB2 PSG4 UBXN7 RMC1 LZTFL1 RNF8 HIPK2 OR14J1 STX7 PIAS2 KCNQ1 OR8J2 RAB22A MLLT10 USP31 FOXJ3 CPLX3 SPOCK1 MTX3 KDM5C ERN1 RGS5 GATB DGKB SAMD14 DPY19L3 ZNF708 IL33 SEC31A DCLK2 MEIS2 UBASH3B NKD1 ARHGEF9 MSH2 ATF6 REL OR11G2 XXYLT1 MED24 ZNF787 BACE2 KIAA0586 NFKBIE RGP1 THY1 CLBA1 AMDHD2 LYST SETD7 ZNF248 PPM1L ZDHHC15 ADGRG6 TMCO1 FCGR2A CARM1 GIN1 LRRK2 CYP1A1 CHD2 CDHR1 CALM1 SLC16A7 FRMD1 MAP3K15 RRP12 CFAP58 MAGI2 KCNQ3 MRAS ARC NOC3L KCNA7 ASZ1 CYREN MYO3A TMEM245 FIGLA
Column: media-9.xlsx-GENE_all-Ov_miRNA_EV_61
Caption: the total 64 miRNAs identified, 50 had targets commonly predicted by all three software (**Supplementary Table 7**)

Paper: PMC10245807 (part 18 of 20)
